Paper: PMC8017289
Source: Rummagene, which extracts columns of genes from supplementary tables. Genes are given as human symbols even where the study used another organism, and not in the table's order.

Column: Table_1.docx-0-Antibodies
Caption: CD3 (clone SP7), CD8 (clone SP16), PD-1 (clone UMAB199) and PD-L1 (clone SP142) ( **supplementary data1**)  Click here for additional data file
Genes (6): CD274, CD8A, MLH1, MSH2, MSH6, PMS2
